Paper: PMC7649787
Source: Rummagene, which extracts columns of genes from supplementary tables. Genes are given as human symbols even where the study used another organism, and not in the table's order.

Column: Data_Sheet_1.docx-1-Gene
Caption: as tinnitus (II-5) and ear fullness (II-8), but air-conduction audiograms showed normal hearing functions (**Supplementary Figure 1**)  Click here for additional data file
Genes (34): AKAP13 ATP7B CCDC122 CCDC186 CDC27 DCST2 DMAC2L FAM170A FMO1 GRK1 HK3 MYO18B NSMCE4A OTOG PBXIP1 PEX11A PLEKHG5 PPL RABGEF1 RASAL1 RIT1 SCNN1A SEC14L5 SEMA4B SH2D3C SLTM SLX4 SNCAIP TBXAS1 TOGARAM1 TOPAZ1 TRPM7 TTN WIPF3
